Paper: PMC12204078
Gene lists read by software from the paper's tables and supplementary files (Rummagene). Names were converted to human gene symbols, whatever the organism studied; row order is not kept.

Column: thnov15p7127s1.pdf-0-Gene
Genes (13): ITGA1, ITGB1, ITGAV, ITGA3, KLF17, SOX2, POU5F1, ITGA5, ITGA2, ITGA7, ITGA6, ITGB5, GAPDH
